Paper: PMC7606795
Source: Rummagene, which extracts columns of genes from supplementary tables. Genes are given as human symbols even where the study used another organism, and not in the table's order.

Column: NIHMS1629320-supplement-1.docx-1-Name
Caption: spheroids formed were significantly decreased in PTPRF knockdown cells suggesting inhibition of colony formation (**Supplemental Fig S1**)
Genes (7): LGR5, CCND1, MKI67, AXIN2, ACTB, TCF7, PTPRF
